Source: Rummagene, which extracts columns of genes from supplementary tables. Genes are given as human symbols even where the study used another organism, and not in the table's order.

Genes (8): C12orf57, C2, C3, C4A, C5, C6, C7, C9
Column: v1.xml-Table_1-Unnamed_2; v1.xml-Table_2-Unnamed_2

Paper: PMC2664850
